Gene lists read by software from the paper's tables and supplementary files (Rummagene). Names were converted to human gene symbols, whatever the organism studied; row order is not kept.

Genes (28): ABCA4 ADGRV1 CEP290 CHM CLN3 CNGB3 COL11A1 EYS FLVCR1 JAG1 LRP5 MERTK OFD1 PCDH15 PROM1 PRPF31 RBP3 RIMS1 RP2 RPE65 RPGR RPGRIP1 SAG TRPM1 TULP1 USH2A VPS13B ZNF80
Column: 41436_2020_759_MOESM2_ESM.xlsx-Table_S1-qPCR_primers-GeneName
Caption: included 266 genes known to be associated with monogenic inherited retinal degenerations2,3 (Supplementary Table **S5**)  Supplementary Tables

Genes (68): ABCA4 ABCC6 ADAM9 ADGRV1 AIPL1 ALMS1 BBS1 BBS2 BEST1 CACNA1F CDH23 CDHR1 CEP290 CERKL CHM CLN3 CLRN1 CNGA1 CNGA3 CNGB1 CNGB3 COL2A1 CPLANE1 CRB1 DHDDS EYS FAM161A FLVCR1 IFT140 IMPDH1 IMPG1 JAG1 KCNJ13 KIF11 KLHL7 MAK MERTK MFSD8 MKS1 NMNAT1 NR2E3 OFD1 PCDH15 PDE6A PDE6B PROM1 PRPF3 PRPF31 PRPF6 PRPF8 PRPH2 RDH12 RHO RP1 RP2 RPE65 RPGR RPGRIP1 RS1 SNRNP200 TIMP3 TRPM1 TTLL5 TUB TULP1 USH2A WDR19 WHRN
Column: 41436_2020_759_MOESM2_ESM.xlsx-Table_S2-solutions-Gene
Caption: included 266 genes known to be associated with monogenic inherited retinal degenerations2,3 (Supplementary Table **S5**)  Supplementary Tables

Genes (16): ADGRV1 CHM CLN3 EYS FLVCR1 JAG1 MERTK PCDH15 PRPF31 RP2 RPE65 RPGR RPGRIP1 TRPM1 TULP1 USH2A
Column: 41436_2020_759_MOESM2_ESM.xlsx-Table_S3-causal_CNVs-GeneName
Caption: included 266 genes known to be associated with monogenic inherited retinal degenerations2,3 (Supplementary Table **S5**)  Supplementary Tables

Genes (28): ABCA4 ADGRV1 BBS4 CABP4 CACNA2D4 CAPN5 CDH23 CDHR1 CEP164 CEP290 COL9A1 EYS GRM6 IFT140 MAK MTTP MYO7A NR2E3 OTX2 PDE6B PEX10 PROM1 RBP3 TRPM2 TTC21B USH1C USH2A WDPCP
Column: 41436_2020_759_MOESM2_ESM.xlsx-Table_S4-single_AR_alleles-Gene
Caption: included 266 genes known to be associated with monogenic inherited retinal degenerations2,3 (Supplementary Table **S5**)  Supplementary Tables

Genes (262): ABCA4 ABCC6 ABHD12 ACBD5 ACO2 ADAM9 ADAMTS18 ADGRA3 ADGRV1 AHI1 AIPL1 ALMS1 ARL13B ARL2BP ARL6 ATXN7 BBIP1 BBS1 BBS10 BBS12 BBS2 BBS4 BBS5 BBS7 BBS9 BEST1 C1QTNF5 CA4 CABP4 CACNA1F CACNA2D4 CAPN5 CC2D2A CDH23 CDH3 CDHR1 CEP164 CEP290 CEP41 CEP83 CERKL CFAP410 CFAP418 CHM CIB2 CLN3 CLN5 CLN6 CLN8 CLRN1 CNGA1 CNGA3 CNGB1 CNGB3 CNNM4 COL11A1 COL2A1 COL9A1 CPLANE1 CRB1 CRX CSPP1 CYP4V2 DHDDS DHX38 DTHD1 DYNC2I2 EFEMP1 ELOVL4 EMC1 ERCC6 EYS FAM161A FLVCR1 FSCN2 FZD4 GDF6 GNAT1 GNAT2 GNB1 GNPTG GPR143 GPR179 GRK1 GRM6 GRN GUCA1A GUCA1B GUCY2D HARS1 IDH3B IFT122 IFT140 IFT172 IFT27 IFT43 IFT80 IFT88 IKBKG IMPDH1 IMPG1 IMPG2 INPP5E INVS IQCB1 ITM2B JAG1 KCNJ13 KCNV2 KCTD7 KIAA1549 KIF11 KIZ KLHL7 LCA5 LRAT LRIT3 LRP5 LZTFL1 MAK MERTK MFN2 MFRP MFSD8 MKKS MKS1 MT-ATP6 MT-ATP8 MT-CO1 MT-CO2 MT-CO3 MT-CYB MT-ND1 MT-ND2 MT-ND3 MT-ND4 MT-ND4L MT-ND5 MT-ND6 MTTP MVK MYO7A NDP NEK2 NMNAT1 NPHP1 NPHP3 NPHP4 NR2E3 NRL NXNL1 NYX OAT OCA2 OFD1 OPA1 OPA3 OPN1LW OPN1MW OPN1SW OTX2 PANK2 PAX2 PCARE PCDH15 PCYT1A PDE6A PDE6B PDE6C PDE6D PDE6G PDE6H PDZD7 PEX1 PEX10 PEX14 PEX16 PEX19 PEX2 PEX5 PEX6 PEX7 PHYH PITPNM3 PLA2G5 POC1B PPT1 PRCD PROM1 PRPF3 PRPF31 PRPF4 PRPF6 PRPF8 PRPH2 RAB28 RAX2 RBP3 RBP4 RD3 RDH12 RDH5 RGR RGS9 RGS9BP RHO RIMS1 RLBP1 ROM1 RP1 RP1L1 RP2 RP9 RPE65 RPGR RPGRIP1 RPGRIP1L RS1 SAG SDCCAG8 SEMA4A SLC24A1 SLC45A2 SLC4A5 SLC7A14 SNRNP200 SPATA7 TEAD1 TIMM8A TIMP3 TMEM126A TMEM231 TMEM237 TMEM67 TOPORS TPP1 TREX1 TRIM32 TRPM1 TSPAN12 TTC21B TTC28 TTC8 TTLL5 TTPA TUB TULP1 TYR TYRP1 UNC119 USH1C USH1G USH2A VCAN VPS13B WDPCP WDR19 WDR35 WFS1 WHRN ZNF423 ZNF513
Column: 41436_2020_759_MOESM2_ESM.xlsx-Table_S5-Transcript_IDs-Current_HGNC_symbol
Caption: included 266 genes known to be associated with monogenic inherited retinal degenerations2,3 (Supplementary Table **S5**)  Supplementary Tables

Genes (5): ADGRA3 ADGRV1 CEP83 KIZ WHRN
Column: 41436_2020_759_MOESM2_ESM.xlsx-Table_S5-Transcript_IDs-Historic_name
Caption: included 266 genes known to be associated with monogenic inherited retinal degenerations2,3 (Supplementary Table **S5**)  Supplementary Tables

Genes (244): ABCA4 ABCC6 ABHD12 ACBD5 ACO2 ADAM9 ADAMTS18 ADGRA3 ADGRV1 AHI1 AIPL1 ALMS1 ARL13B ARL2BP ARL6 ATXN7 BBIP1 BBS1 BBS10 BBS12 BBS2 BBS4 BBS5 BBS7 BBS9 BEST1 C1QTNF5 CA4 CABP4 CACNA1F CACNA2D4 CAPN5 CC2D2A CDH23 CDH3 CDHR1 CEP164 CEP290 CEP41 CEP83 CERKL CFAP410 CFAP418 CHM CIB2 CLN3 CLN5 CLN6 CLN8 CLRN1 CNGA1 CNGA3 CNGB1 CNGB3 CNNM4 COL11A1 COL2A1 COL9A1 CPLANE1 CRB1 CRX CSPP1 CYP4V2 DHDDS DHX38 DTHD1 DYNC2I2 EFEMP1 ELOVL4 EMC1 ERCC6 EYS FAM161A FLVCR1 FSCN2 FZD4 GDF6 GNAT1 GNAT2 GNB1 GNPTG GPR143 GRK1 GRM6 GRN GUCA1A GUCA1B GUCY2D HARS1 IDH3B IFT122 IFT140 IFT172 IFT27 IFT43 IFT80 IFT88 IMPDH1 IMPG1 IMPG2 INPP5E INVS IQCB1 ITM2B JAG1 KCNJ13 KCNV2 KCTD7 KIAA1549 KIF11 KIZ KLHL7 LCA5 LRAT LRIT3 LRP5 LZTFL1 MAK MERTK MFN2 MFRP MFSD8 MKKS MKS1 MTTP MVK MYO7A NDP NEK2 NMNAT1 NPHP1 NPHP3 NPHP4 NRL NXNL1 NYX OAT OCA2 OFD1 OPA1 OPA3 OPN1LW OPN1SW OTX2 PANK2 PAX2 PCARE PCDH15 PCYT1A PDE6A PDE6B PDE6C PDE6D PDE6G PDE6H PDZD7 PEX1 PEX10 PEX14 PEX16 PEX19 PEX2 PEX5 PEX6 PEX7 PHYH PITPNM3 PLA2G5 POC1B PPT1 PRCD PROM1 PRPF3 PRPF31 PRPF4 PRPF6 PRPF8 PRPH2 RAB28 RAX2 RBP4 RD3 RDH12 RDH5 RGR RGS9 RGS9BP RHO RIMS1 RLBP1 ROM1 RP1 RP1L1 RP2 RP9 RPE65 RPGR RPGRIP1 RPGRIP1L RS1 SAG SDCCAG8 SEMA4A SLC24A1 SLC45A2 SLC4A5 SLC7A14 SNRNP200 SPATA7 TEAD1 TIMM8A TIMP3 TMEM126A TMEM231 TMEM237 TMEM67 TOPORS TPP1 TREX1 TRIM32 TRPM1 TSPAN12 TTC21B TTC28 TTC8 TTLL5 TTPA TUB TULP1 TYR TYRP1 UNC119 USH1C USH1G USH2A VCAN VPS13B WDPCP WDR19 WDR35 WFS1 WHRN ZNF423 ZNF513
Column: 41436_2020_759_MOESM2_ESM.xlsx-Table_S5-Transcript_IDs-Ensembl_Gene_ID
Caption: included 266 genes known to be associated with monogenic inherited retinal degenerations2,3 (Supplementary Table **S5**)  Supplementary Tables

Paper: PMC7272325
